Paper: PMC5477513 (part 2 of 3)
Source: Rummagene, which extracts columns of genes from supplementary tables. Genes are given as human symbols even where the study used another organism, and not in the table's order.

Column: ncomms15290-s8.xlsx-Supplementary_Data_7-Unnamed_28
Caption: Supplementary Data 7Genes in the focal deletion regions
Genes (165): ADCK1, ADSS1, AHNAK2, AHSA1, AK7, AKT1, ALKBH1, AMN, ANKRD9, ASB2, ASPG, ATG2B, ATP5MJ, ATXN3, BAG5, BCL11B, BDKRB1, BDKRB2, BEGAIN, BRF1, BTBD6, BTBD7, C14orf132, C14orf180, CALM1, CATSPERB, CCDC197, CCDC85C, CCDC88C, CCNK, CDC42BPB, CDCA4, CEP128, CEP170B, CHGA, CINP, CKB, CLBA1, CLMN, COA8, COX8C, CPSF2, CRIP1, CRIP2, CYP46A1, DDX24, DEGS2, DGLUCY, DICER1, DIO2, DIO3, DLK1, DYNC1H1, EFCAB11, EIF5, EML1, EML5, EVL, EXOC3L4, FAM181A, FBLN5, FLRT2, FOXN3, GALC, GLRX5, GOLGA5, GON7, GPR132, GPR65, GPR68, GSC, GSKIP, GTF2A1, HHIPL1, HSP90AA1, IFI27, IFI27L1, IFI27L2, INF2, ISM2, ITPK1, JAG2, KCNK10, KCNK13, KIF26A, KLC1, LGMN, LYSET, MARK3, MOAP1, MOK, MTA1, NDUFB1, NOXRED1, NRDE2, NRXN3, NUDT14, OTUB2, PACS2, PAPOLA, PLD4, PPP1R13B, PPP2R5C, PPP4R3A, PPP4R4, PRIMA1, PSMC1, PTPN21, RCOR1, RIN3, RPS6KA5, RTL1, SAMD15, SEL1L, SERPINA1, SERPINA10, SERPINA11, SERPINA12, SERPINA3, SERPINA4, SERPINA5, SERPINA6, SERPINA9, SETD3, SIVA1, SLC24A4, SLC25A29, SLC25A47, SLIRP, SNW1, SPATA7, SPTLC2, STON2, SYNE3, TC2N, TCL1A, TCL1B, TDP1, TDRD9, TECPR2, TEDC1, TEX22, TMED8, TMEM121, TMEM179, TNFAIP2, TRAF3, TRIP11, TRMT61A, TSHR, TTC7B, TTC8, UBR7, UNC79, VIPAS39, VRK1, WARS1, WDR20, WDR25, XRCC3, YY1, ZBTB42, ZC3H14, ZFYVE21, ZNF839

Column: ncomms15290-s8.xlsx-Supplementary_Data_7-Unnamed_29
Caption: Supplementary Data 7Genes in the focal deletion regions
Genes (195): ABCE1, ABHD18, ADAD1, AFG2A, AIMP1, ALPK1, ANAPC10, ANK2, ANKRD50, ANXA5, AP1AR, ARFIP1, ARHGAP10, ARHGEF38, ARLN, ARSJ, ASIC5, BANK1, BBS12, BBS7, BDH2, BLTP1, C4orf33, C4orf46, C4orf51, CAMK2D, CASP6, CCNA2, CENPE, CFI, CISD2, CLGN, COL25A1, CTSO, CXXC4, CYP2U1, DCHS2, DCLK2, DKK2, EDNRA, EGF, ELF2, ELMOD2, ELOVL6, ENPEP, ETFDH, ETNPPL, EXOSC9, FABP2, FAM241A, FAT4, FBXW7, FGA, FGB, FGF2, FGG, FHDC1, FHIP1A, FNIP2, FREM3, FSTL5, GAB1, GAR1, GASK1B, GATB, GLRB, GRIA2, GSTCD, GUCY1A1, GUCY1B1, GYPA, GYPB, GYPE, HADH, HHIP, HSPA4L, IL15, IL2, IL21, INPP4B, INTS12, INTU, JADE1, LARP1B, LARP7, LEF1, LRAT, LRBA, LRIT3, LSM6, MAB21L2, MAD2L1, MAML3, MANBA, MAP9, MCUB, METTL14, MFSD8, MGARP, MGST2, MMAA, MND1, MYOZ2, NAA15, NAF1, NDNF, NDST3, NDST4, NDUFC1, NEUROG2, NFKB1, NOAZFP, NOCT, NPNT, NPY1R, NPY2R, NPY5R, NR3C2, NUDT6, OSTC, OTUD4, PABPC4L, PAPSS1, PCDH10, PCDH18, PDE5A, PDGFC, PGRMC2, PITX2, PLA2G12A, PLK4, PLRG1, POU4F2, PPA2, PPID, PRDM5, PRMT9, PRSS12, PRSS48, QRFPR, RAB33B, RAPGEF2, RBM46, RNF150, RNF175, RPL34, RPS3A, RRH, RXFP1, SCLT1, SCOC, SEC24B, SEC24D, SETD7, SFRP2, SGMS2, SH3D19, SLC10A7, SLC25A31, SLC39A8, SLC7A11, SLC9B1, SLC9B2, SMAD1, SMARCA5, SMIM43, SPMIP2, SPRY1, SYNPO2, TACR3, TBC1D9, TBCK, TDO2, TET2, TIFA, TIGD4, TKTL2, TLR2, TMA16, TMEM131L, TMEM144, TMEM154, TMEM184C, TNIP3, TRAM1L1, TRIM2, TRPC3, TTC29, UBE2D3, UCP1, UGT8, USP38, USP53, ZGRF1, ZNF827

Column: ncomms15290-s8.xlsx-Supplementary_Data_7-Unnamed_30
Caption: Supplementary Data 7Genes in the focal deletion regions
Genes (317): AAGAB, ACTC1, ADAM10, AFG2B, ALDH1A2, ANKDD1A, ANKRD63, ANXA2, AP4E1, APBA2, APH1B, AQP9, AQR, ARHGAP11A, ARHGAP11B, ARPP19, ATOSA, ATP10A, ATP8B4, AVEN, B2M, BAHD1, BCL2L10, BLOC1S6, BMF, BNIP2, BUB1B, C15orf61, C15orf62, C2CD4A, C2CD4B, CA12, CALML4, CAPN3, CATSPER2, CCDC32, CCDC9B, CCNB2, CCNDBP1, CCPG1, CDAN1, CDIN1, CEP152, CGNL1, CHAC1, CHRFAM7A, CHRM5, CHRNA7, CHST14, CIAO2A, CILP, CKMT1A, CKMT1B, CLN6, CLPX, COPS2, COXFA4L3, CSNK1G1, CTDSPL2, CTXN2, CYFIP1, CYP19A1, DAPK2, DENND4A, DIS3L, DISP2, DLL4, DMXL2, DNAAF4, DNAJC17, DPH6, DPP8, DTWD1, DUOX1, DUOX2, DUOXA1, DUOXA2, DUT, EHD4, EID1, EIF2AK4, EIF3J, ELL3, EMC4, EMC7, ENTREP2, EPB42, EXD1, FAM227B, FAM81A, FAN1, FBN1, FBXL22, FEM1B, FGF7, FMN1, FOXB1, FRMD5, FSIP1, GABPB1, GABRA5, GABRB3, GABRG3, GALK2, GANC, GATM, GCHFR, GCNT3, GCOM1, GJD2, GLDN, GNB5, GOLGA6L1, GOLGA6L6, GOLGA8A, GOLGA8B, GOLGA8F, GOLGA8G, GOLM2, GPR176, GREM1, GTF2A2, HACD3, HAUS2, HDC, HERC1, HERC2, HYPK, ICE2, IGDCC3, IGDCC4, INO80, INTS14, IQCH, ITGA11, ITPKA, IVD, JMJD7, JMJD7-PLA2G4B, KATNBL1, KBTBD13, KLF13, KNL1, KNSTRN, LACTB, LCMT2, LCTL, LDHAL6B, LEO1, LIPC, LPCAT4, LRRC57, LTK, LYSMD2, MAGEL2, MAP1A, MAP2K1, MAP2K5, MAPDA, MAPK6, MAPKBP1, MEGF11, MEIS2, MFAP1, MGA, MINDY2, MKRN3, MNS1, MTFMT, MTMR10, MYEF2, MYO1E, MYO5A, MYO5C, MYZAP, NDN, NDUFAF1, NEDD4, NIPA1, NIPA2, NOP10, NPAP1, NSMCE3, NUSAP1, NUTM1, OAZ2, OCA2, OIP5, ONECUT1, OR4M2, OR4N4, OTUD7A, PAK6, PARP16, PATL2, PCLAF, PDCD7, PDIA3, PGBD4, PHGR1, PIAS1, PIF1, PIGB, PLA2G4B, PLA2G4D, PLA2G4E, PLA2G4F, PLCB2, PLEKHO2, POLR2M, POTEB, PPIB, PPIP5K1, PPP1R14D, PRTG, PYGO1, RAB11A, RAB27A, RAB8B, RAD51, RASGRP1, RASL12, RBPMS2, RFX7, RHOV, RMDN3, RNF111, RORA, RPAP1, RPL4, RPS27L, RPUSD2, RSL24D1, RTF1, RYR3, SCG3, SCG5, SECISBP2L, SEMA6D, SERF2, SERINC4, SHC4, SHF, SKOR1, SLC12A1, SLC12A6, SLC24A1, SLC24A5, SLC27A2, SLC28A2, SLC30A4, SLC51B, SLTM, SMAD3, SMAD6, SNAP23, SNAPC5, SNRPN, SNURF, SNX1, SNX22, SORD, SPG11, SPG21, SPINT1, SPPL2A, SPRED1, SPTBN5, SQOR, SRP14, STARD9, STRC, TCF12, TERB2, TEX9, TGM5, TGM7, THBS1, TIPE3, TIPIN, TJP1, TLN2, TMCO5A, TMEM62, TMEM87A, TMOD2, TMOD3, TP53BP1, TPM1, TRIM69, TRIP4, TRPM1, TRPM7, TSLIG3B, TTBK2, TUBGCP4, TUBGCP5, TYRO3, UBAP1L, UBE3A, UBR1, UNC13C, USP3, USP50, USP8, VPS13C, VPS18, VPS39, WDR72, WDR76, ZFYVE19, ZNF106, ZNF280D, ZNF609, ZNF770, ZSCAN29, ZWILCH

Column: ncomms15290-s8.xlsx-Supplementary_Data_7-Unnamed_31
Caption: Supplementary Data 7Genes in the focal deletion regions
Genes (278): ACOT12, ACSL6, ACTBL2, ADAMTS19, ADAMTS6, ADGRV1, AGGF1, ALDH7A1, ANKRA2, ANKRD31, ANKRD34B, ANKRD55, AP3B1, AP3S1, APC, ARB2A, ARHGEF28, ARL15, ARRDC3, ARSB, ARSK, ATG10, ATG12, BDP1, BHMT, BHMT2, BTF3, C5orf63, CAMK4, CARTPT, CAST, CCDC112, CCDC125, CCNB1, CCNH, CCNO, CD180, CDC20B, CDC42SE2, CDK7, CDO1, CENPH, CENPK, CEP120, CERT1, CETN3, CHD1, CHSY3, CKMT2, CMYA5, COMMD10, COX7C, CRHBP, CSF2, CSNK1G3, CTXN3, CWC27, DCP2, DDX4, DEPDC1B, DHFR, DHX29, DIMT1, DMGDH, DMXL1, DTWD2, EDIL3, EFNA5, ELL2, ELOVL7, EMB, ENC1, EPB41L4A, ERAP1, ERAP2, ERBIN, ERCC8, ESM1, F2R, F2RL1, F2RL2, FAM151B, FAM169A, FAM170A, FAM174A, FAM81B, FBN2, FBXL17, FCHO2, FEM1C, FER, FGF10, FNIP1, FOXD1, FST, FTMT, GAPT, GCNT4, GFM2, GIN1, GLRX, GPBP1, GPR150, GPX8, GRAMD2B, GTF2H2, GTF2H2C, GTF2H2C_2, GZMA, GZMK, HAPLN1, HCN1, HEXB, HINT1, HMGCR, HOMER1, HSD17B4, HSPB3, HTR1A, IL3, IL31RA, IL6ST, IPO11, IQGAP2, ISL1, ISOC1, ITGA1, ITGA2, JMY, KCNN2, KGD4, KIAA0825, KIF2A, LHFPL2, LIX1, LMNB1, LNPEP, LOX, LRRC70, LVRN, LYRM7, LYSMD3, MACIR, MAN2A1, MAP1B, MAP3K1, MARVELD2, MAST4, MBLAC2, MCC, MCCC2, MCIDAS, MCTP1, MEF2C, MEGF10, MIER3, MOCS2, MRPS27, MRPS30, MSH3, MTREX, MTX3, NAIP, NDUFAF2, NDUFS4, NLN, NR2F1, NREP, NSA2, NUDT12, OCLN, OTP, P4HA2, PAM, PARP8, PCSK1, PDE4D, PDE8B, PDLIM4, PELO, PGGT1B, PHAX, PIK3R1, PJA2, PLK2, PLPP1, POC5, POLK, POLR3G, POU5F2, PPIC, PPIP5K2, PPWD1, PRDM6, PRR16, PRRC1, PTCD2, RAB3C, RAD17, RAPGEF6, RASA1, RASGRF2, REEP5, RFESD, RGMB, RGS7BP, RHOBTB3, RIOK2, RNF180, RPS23, S100Z, SCAMP1, SEMA6A, SERF1A, SERF1B, SERINC5, SETD9, SGTB, SHISAL2B, SKIC3, SLC12A2, SLC25A46, SLC27A6, SLC30A5, SLC38A9, SLCO4C1, SLCO6A1, SLF1, SMIM15, SMN1, SMN2, SNCAIP, SNX18, SNX2, SNX24, SPATA9, SPMIP10, SPZ1, SREK1, SREK1IP1, SRFBP1, SRP19, SSBP2, ST8SIA4, STARD4, SV2C, TAF9, TBCA, TENT2, THBS4, TICAM2, TMED7, TMED7-TICAM2, TMEM161B, TMEM167A, TMEM171, TMEM174, TMEM232, TNFAIP8, TNPO1, TRAPPC13, TRIM23, TRIM36, TSLP, TSSK1B, UTP15, VCAN, WDR36, WDR41, XRCC4, YTHDC2, ZBED3, ZCCHC9, ZFYVE16, ZNF366, ZNF474, ZNF608, ZSWIM6

Column: ncomms15290-s8.xlsx-Supplementary_Data_7-Unnamed_32
Caption: Supplementary Data 7Genes in the focal deletion regions
Genes (490): AASS, ABCB1, ABCB4, ABCB8, ABCF2, ACHE, ACTL6B, ACTR3B, ACTR3C, ADAM22, ADCK2, AGAP3, AGBL3, AGFG2, AGK, AHCYL2, AKAP9, AKR1B1, AKR1B10, AKR1B15, AKR1D1, ALKBH4, ANKIB1, ANKRD7, AP1S1, AP4M1, ARF5, ARHGEF35, ARHGEF5, ARMC10, ARPC1A, ARPC1B, ASB10, ASB15, ASB4, ASIC3, ASNS, ASZ1, ATG9B, ATP5MF, ATP5MF-PTCD1, ATP6V0A4, ATP6V0E2, ATP6V1F, ATXN7L1, AZGP1, BAIAP2L1, BCAP29, BET1, BHLHA15, BPGM, BRAF, BRI3, BUD31, C7orf33, CACNA2D1, CADPS2, CALCR, CALD1, CALU, CAPZA2, CASD1, CASP2, CAV1, CAV2, CBLL1, CCDC136, CCDC71L, CD36, CDHR3, CDK14, CDK5, CDK6, CEP41, CFAP69, CFTR, CHCHD3, CHPF2, CHRM2, CLCN1, CLDN12, CLDN15, CLEC2L, CLEC5A, CNOT4, CNPY1, CNPY4, CNTNAP2, COG5, COL1A2, COL26A1, COPG2, COPS6, CPA1, CPA2, CPA4, CPA5, CPED1, CPSF4, CREB3L2, CROT, CRYGN, CTAGE15, CTAGE4, CTAGE6, CTTNBP2, CUL1, CUX1, CYP3A4, CYP3A43, CYP3A5, CYP3A7, CYP3A7-CYP3A51P, CYP51A1, CYREN, DBF4, DENND11, DENND2A, DGKI, DLD, DLX5, DLX6, DMTF1, DNAJB6, DNAJB9, DNAJC2, DOCK4, DPP6, DUS4L, DYNC1I1, DYNC2I1, EFCAB10, ELAPOR2, EN2, EPHA1, EPHB4, EPHB6, EPO, ESYT2, EXOC4, EZH2, FAM131B, FAM133B, FAM180A, FAM185A, FAM3C, FASTK, FBXL13, FBXO24, FEZF1, FIS1, FLNC, FOXP2, FSCN3, FZD1, GAL3ST4, GALNT11, GALNTL5, GARIN1A, GARIN1B, GATAD1, GBX1, GCC1, GIGYF1, GIMAP1, GIMAP1-GIMAP5, GIMAP2, GIMAP4, GIMAP5, GIMAP6, GIMAP7, GIMAP8, GJC3, GNAI1, GNAT3, GNB2, GNG11, GNGT1, GPC2, GPR22, GPR37, GPR85, GRM3, GRM8, GSTK1, GTPBP10, HBP1, HEPACAM2, HGF, HILPDA, HIPK2, HTR5A, HYAL4, IFRD1, IFT22, IFT56, IMMP2L, IMPDH1, ING3, INSIG1, IQUB, IRF5, KCND2, KCNH2, KCP, KDM7A, KEL, KIAA1549, KLF14, KLHDC10, KLRG2, KMT2C, KMT2E, KPNA7, KRABD3, KRIT1, LAMB1, LAMB4, LAMTOR4, LEP, LHFPL3, LMBR1, LMOD2, LMTK2, LOC728743, LRCH4, LRGUK, LRRC17, LRRC4, LRRC61, LRRD1, LRRN3, LRWD1, LSMEM1, LUC7L2, MAGI2, MBLAC1, MCM7, MDFIC, MEPCE, MEST, MET, METTL2B, MGAM, MKLN1, MKRN1, MNX1, MOGAT3, MOSPD3, MRPS33, MTERF1, MTPN, MUC12, MUC17, MYL10, NAA38, NAMPT, NAPEPLD, NAT16, NCAPG2, NDUFA5, NDUFB2, NOBOX, NOM1, NOS3, NPTX2, NRCAM, NRF1, NUB1, NUP205, NYAP1, OCM2, OPN1SW, OR2A1, OR2A12, OR2A14, OR2A2, OR2A25, OR2A42, OR2A5, OR2A7, OR2AE1, OR2F1, OR2F2, OR6B1, OR6V1, OR9A2, OR9A4, ORAI2, ORC5, PARP12, PAX4, PAXIP1, PCLO, PCOLCE, PDAP1, PDIA4, PDK4, PEG10, PEX1, PIK3CG, PILRA, PILRB, PIP, PLOD3, PLXNA4, PMPCB, PNPLA8, PODXL, POLR2J, POLR2J2, POLR2J3, PON1, PON2, PON3, POP7, POT1, PPP1R35, PPP1R3A, PPP1R9A, PRKAG2, PRKAR2B, PRKRIP1, PRRT4, PRSS1, PRSS2, PRSS37, PRSS58, PSMC2, PTCD1, PTN, PTPRN2, PTPRZ1, PUS7, PVRIG, RAB19, RARRES2, RASA4, RBM28, RBM33, RBM48, RELN, REPIN1, RHEB, RINT1, RNF133, RNF148, RNF32, RUNDC3B, SAMD9, SAMD9L, SAMTOR, SAP25, SDHAF3, SEMA3A, SEMA3C, SEMA3D, SEMA3E, SERPINE1, SGCE, SH2B2, SHH, SLC12A9, SLC13A1, SLC13A4, SLC25A13, SLC25A40, SLC26A3, SLC26A4, SLC26A5, SLC35B4, SLC37A3, SLC4A2, SMARCD3, SMO, SMURF1, SND1, SOFU1, SPACDR, SPAM1, SPDYE2, SPDYE2B, SPDYE3, SPDYE6, SRI, SRPK2, SRRT, SSBP1, SSMEM1, ST7, STAG3, STEAP1, STEAP2, STEAP4, STMP1, STRA8, STRIP2, SVOPL, SYPL1, TAC1, TAF6, TAS2R16, TAS2R3, TAS2R38, TAS2R39, TAS2R4, TAS2R40, TAS2R41, TAS2R5, TAS2R60, TBXAS1, TCAF1, TCAF2, TECPR1, TES, TEX47, TFEC, TFPI2, TFR2, THAP5, TMEM130, TMEM139, TMEM140, TMEM168, TMEM176A, TMEM176B, TMEM209, TMEM213, TMEM229A, TMEM243, TMUB1, TNPO3, TPK1, TRAPPC14, TRIM24, TRIM4, TRIM56, TRIP6, TRPV5, TRPV6, TRRAP, TSC22D4, TSGA13, TSPAN12, TSPAN33, UBE2H, UBE3C, UBN2, UFSP1, UPK3BL1, VGF, VIPR2, VPS50, WASL, WDR86, WDR91, WEE2, WNT16, WNT2, XRCC2, ZAN, ZBED8L, ZC3HAV1, ZC3HAV1L, ZC3HC1, ZCWPW1, ZKSCAN1, ZKSCAN5, ZNF212, ZNF277, ZNF282, ZNF3, ZNF394, ZNF398, ZNF425, ZNF467, ZNF655, ZNF746, ZNF775, ZNF777, ZNF783, ZNF786, ZNF789, ZNF800, ZNF804B, ZNF862, ZNHIT1, ZSCAN21, ZSCAN25, ZYX

Column: ncomms15290-s8.xlsx-Supplementary_Data_7-Unnamed_33
Caption: Supplementary Data 7Genes in the focal deletion regions
Genes (308): ABCC4, ABHD13, ADPRHL1, AKAP11, ALG11, ALG5, ALOX5AP, AMER2, ANKRD10, ARGLU1, ARHGEF7, ARL11, ATP11A, ATP12A, ATP4B, ATP7B, ATP8A2, B3GLCT, BIVM, BIVM-ERCC5, BORA, BRCA2, C1QTNF9, C1QTNF9B, CAB39L, CARS2, CBY2, CCDC122, CCDC169, CCDC169-SOHLH2, CCDC70, CCNA1, CDADC1, CDC16, CDK8, CDX2, CHAMP1, CKAP2, CLDN10, CLN5, CLYBL, CNMD, COG3, COG6, COL4A1, COL4A2, COMMD6, CPAP, CPB2, CRYL1, CSNK1A1L, CUL4A, CYSLTR2, DACH1, DAOA, DCLK1, DCT, DCUN1D2, DGKH, DHRS12, DIAPH3, DIS3, DLEU7, DNAJC15, DNAJC3, DOCK9, DZIP1, EBPL, EDNRB, EEF1AKMT1, EFNB2, ELF1, ENOX1, EPSTI1, ERCC5, ERICH6B, ESD, EXOSC8, F10, F7, FAM124A, FAM216B, FARP1, FBXL3, FGF14, FGF9, FLT1, FLT3, FNDC3A, FOXO1, FREM2, FRY, GAS6, GGACT, GJA3, GJB2, GJB6, GPALPP1, GPC5, GPC6, GPR12, GPR18, GPR180, GPR183, GRK1, GRTP1, GSX1, GTF2F2, GTF3A, HMGB1, HNRNPA1L2, HS6ST3, HSPH1, HTR2A, IFT88, IL17D, ING1, INTS6, IPO5, IRS2, ITGBL1, ITM2B, KATNAL1, KBTBD6, KBTBD7, KCNRG, KCTD12, KCTD4, KL, KLF12, KLF5, KLHL1, KPNA3, LACC1, LAMP1, LATS2, LCP1, LHFPL6, LIG4, LMO7, LNX2, LPAR6, LRCH1, LRTM3, MAB21L1, MBNL2, MCF2L, MED4, MEDAG, METTL21C, MICU2, MIPEP, MLNR, MPHOSPH8, MRPL57, MRPS31, MTIF3, MTMR6, MTRF1, MTUS2, MYCBP2, MYO16, MZT1, N4BP2L1, N4BP2L2, NAA16, NALCN, NALF1, NAXD, NBEA, NDFIP2, NEK3, NEK5, NHLRC3, NUDT15, NUFIP1, NUP58, OBI1, OLFM4, OXGR1, PABPC3, PAN3, PARP4, PCCA, PCDH17, PCDH20, PCDH8, PCDH9, PCID2, PDS5B, PDX1, PHF11, PIBF1, POGLUT2, POLR1D, POMP, POSTN, POU4F1, PROSER1, PROZ, PRR20A, PRR20B, PRR20C, PRR20D, PRR20E, PSPC1, RAB20, RAP2A, RASA3, RASL11A, RB1, RBM26, RCBTB1, RCBTB2, RFC3, RFXAP, RGCC, RNASEH2B, RNF113B, RNF17, RNF6, RPL21, RUBCNL, RXFP2, SACS, SAP18, SCEL, SERP2, SERPINE3, SERTM1, SETDB2, SGCG, SHISA2, SIAH3, SKA3, SLAIN1, SLC10A2, SLC15A1, SLC25A15, SLC25A30, SLC46A3, SLC7A1, SLC9D1, SLITRK1, SLITRK5, SLITRK6, SMAD9, SOHLH2, SOX1, SOX21, SPACA7, SPART, SPATA13, SPRY2, SPRYD7, STARD13, STK24, STOML3, SUCLA2, SUGT1, SUPT20H, TBC1D4, TDRD3, TEX26, TEX29, TEX30, TFDP1, TGDS, THSD1, TM9SF2, TMEM255B, TMEM272, TMTC4, TNFRSF19, TNFSF11, TNFSF13B, TPP2, TPT1, TPTE2, TRIM13, TRPC4, TSC22D1, TTL, TUBA3C, TUBGCP3, UBAC2, UBL3, UCHL3, UFM1, UGGT2, UPF3A, URAD, USP12, USPL1, UTP14C, VPS36, VWA8, WASF3, WBP4, WDFY2, XPO4, ZAR1L, ZC3H13, ZDHHC20, ZIC2, ZIC5, ZMYM2, ZMYM5

Column: ncomms15290-s8.xlsx-Supplementary_Data_7-Unnamed_34
Caption: Supplementary Data 7Genes in the focal deletion regions
Genes (978): AARS2, ABCC10, ABCF1, ABHD16A, ABRACL, ABT1, ACAT2, ACOT13, ADAT2, ADGB, ADGRB3, ADGRF1, ADGRF4, ADGRF5, ADGRG6, ADTRP, AFDN, AFG1L, AGER, AGPAT1, AGPAT4, AHI1, AIF1, AIG1, AK9, AKAP12, AKAP7, AKIRIN2, ALDH5A1, ALDH8A1, AMD1, ANKRD6, ANKS1A, APOBEC2, APOM, ARFGEF3, ARG1, ARHGAP18, ARID1B, ARMC12, ARMC2, ASCC3, ASF1A, ATAT1, ATF6B, ATG5, ATP6V1G2, ATXN1, B3GALT4, B3GAT2, BACH2, BAG2, BAG6, BAK1, BCKDHB, BCLAF1, BEND3, BEND6, BICRAL, BLOC1S5, BLTP3A, BMP5, BMP6, BNIP5, BPHL, BRD2, BRPF3, BTBD9, BTN1A1, BTN2A1, BTN2A2, BTN3A1, BTN3A2, BTN3A3, BTNL2, BYSL, C2, C4A, C4B, C6orf118, C6orf120, C6orf132, C6orf136, C6orf141, C6orf15, C6orf163, C6orf47, C6orf52, C6orf58, C6orf62, C6orf89, CAGE1, CALHM4, CALHM5, CALHM6, CAP2, CAPN11, CARMIL1, CASP8AP2, CCDC167, CCDC170, CCDC28A, CCHCR1, CCN2, CCN6, CCNC, CCND3, CCR6, CD109, CD164, CD2AP, CD83, CDC40, CDC50A, CDC5L, CDK19, CDKAL1, CDKN1A, CDSN, CDYL, CENPQ, CENPW, CEP162, CEP43, CEP57L1, CEP85L, CFAP206, CFB, CGA, CGAS, CILK1, CITED2, CLDN20, CLIC1, CLIC5, CLPS, CLPSL1, CLPSL2, CLVS2, CMTR1, CNKSR3, CNPY3, CNR1, COL10A1, COL11A2, COL12A1, COL19A1, COL21A1, COL9A1, COQ3, COX7A2, CPNE5, CRIP3, CRISP1, CRISP2, CRISP3, CSNK2B, CTAGE9, CUL7, CUL9, CUTA, CYB5R4, CYP21A2, CYP39A1, DAAM2, DACT2, DAXX, DCBLD1, DCDC2, DCPH1, DDAH2, DDO, DDR1, DDX39B, DDX43, DEF6, DEFB110, DEFB112, DEFB113, DEFB114, DEK, DHX16, DLK2, DLL1, DNAH8, DNPH1, DOP1A, DPPA5, DRC5, DSE, DSP, DST, DTNBP1, DUSP22, DXO, DYNLT1, DYNLT2, E2F3, ECHDC1, ECI2, ECT2L, EDN1, EEF1A1, EEF1E1, EFHC1, EGFL8, EHMT2, ELOVL2, ELOVL4, ELOVL5, ENPP1, ENPP3, ENPP4, ENPP5, EPB41L2, EPHA7, EPM2A, ERMARD, ERVFRD-1, ESR1, ETV7, EXOC2, EYA4, EYS, EZR, F13A1, FABP7, FAM120B, FAM135A, FAM162B, FAM184A, FAM217A, FAM229B, FAM50B, FAM8A1, FANCE, FARS2, FAXC, FBXL4, FBXO30, FBXO5, FBXO9, FGD2, FHL5, FIG4, FILIP1, FKBP5, FKBPL, FLOT1, FNDC1, FOXC1, FOXF2, FOXO3, FOXP4, FOXQ1, FRK, FRMD1, FRS3, FUCA2, FUT9, FYN, GABBR1, GABRR1, GABRR2, GCLC, GCM1, GCM2, GCNT2, GFOD1, GFRAL, GINM1, GJA1, GJA10, GJB7, GLO1, GLP1R, GLYATL3, GMDS, GMNN, GMPR, GNL1, GNMT, GOPC, GPANK1, GPLD1, GPR31, GPR6, GPR63, GPRC6A, GPSM3, GPX5, GPX6, GRIK2, GRM1, GRM4, GSTA1, GSTA2, GSTA3, GSTA4, GSTA5, GTF2H4, GTF2H5, GTF3C6, GTPBP2, GUCA1A, GUCA1B, H1-1, H1-2, H1-3, H1-4, H1-5, H1-6, H2AC1, H2AC11, H2AC12, H2AC13, H2AC14, H2AC15, H2AC16, H2AC17, H2AC4, H2AC6, H2AC7, H2AC8, H2BC1, H2BC11, H2BC12, H2BC13, H2BC14, H2BC15, H2BC17, H2BC3, H2BC5, H2BC9, H3C1, H3C10, H3C11, H3C12, H3C2, H3C3, H3C4, H3C6, H3C7, H3C8, H4C1, H4C11, H4C12, H4C13, H4C2, H4C3, H4C4, H4C5, H4C6, H4C7, H4C8, H4C9, HACE1, HBS1L, HCRTR2, HDAC2, HDDC2, HDGFL1, HEBP2, HECA, HEY2, HFE, HINT3, HIVEP1, HIVEP2, HLA-A, HLA-B, HLA-C, HLA-DMA, HLA-DMB, HLA-DOA, HLA-DOB, HLA-DPA1, HLA-DPB1, HLA-DQA1, HLA-DQA2, HLA-DQB1, HLA-DQB2, HLA-DRA, HLA-DRB1, HLA-DRB5, HLA-E, HLA-F, HLA-G, HMGA1, HMGCLL1, HMGN3, HMGN4, HS3ST5, HSD17B8, HSF2, HSP90AB1, HSPA1A, HSPA1B, HSPA1L, HTR1B, HTR1E, HUS1B, IBTK, ID4, IER3, IFNGR1, IGF2R, IL17A, IL17F, IL20RA, IL22RA2, ILRUN, IMPG1, IP6K3, IPCEF1, IRAK1BP1, IRF4, ITPR3, IYD, JARID2, KATNA1, KCNK16, KCNK17, KCNK5, KCNQ5, KCTD20, KDM1B, KHDC1, KHDC1L, KHDC3L, KHDRBS2, KIAA0319, KIAA0408, KIAA1586, KIF13A, KIF25, KIF6, KIFC1, KLC4, KLHDC3, KLHL31, KLHL32, KPNA5, L3MBTL3, LAMA2, LAMA4, LATS1, LCA5, LEMD2, LGSN, LHFPL5, LIN28B, LMBRD1, LPA, LRFN2, LRP11, LRRC1, LRRC73, LSM2, LST1, LTA, LTB, LTV1, LY6G5B, LY6G5C, LY6G6C, LY6G6D, LY6G6F, LY86, LYRM2, LYRM4, MAD2L1BP, MAK, MAN1A1, MANEA, MAP3K4, MAP3K5, MAP3K7, MAP7, MAPK13, MAPK14, MARCKS, MAS1, MAS1L, MBOAT1, MCCD1, MCHR2, MCM3, MCM9, MCUR1, MDC1, MDFI, MDGA1, MDN1, ME1, MEA1, MED20, MED23, MEP1A, METTL24, MICA, MICAL1, MICB, MLIP, MLN, MMS22L, MMUT, MOCS1, MOG, MOXD1, MPC1, MPIG6B, MRAP2, MRPL14, MRPL18, MRPL2, MRPS10, MRPS18A, MRPS18B, MRS2, MSH5, MTCH1, MTCL3, MTFR2, MTHFD1L, MTO1, MTRES1, MTRF1L, MUC21, MUC22, MUCL3, MYB, MYCT1, MYLIP, MYLK4, MYO6, NCOA7, NCR2, NCR3, NDUFAF4, NEDD9, NELFE, NEU1, NFKBIE, NFKBIL1, NFYA, NHLRC1, NHSL1, NKAIN2, NKAPL, NMBR, NOL7, NOTCH4, NOX3, NQO2, NR2E1, NRM, NRN1, NRSN1, NT5DC1, NT5E, NUDT3, NUP153, NUP43, NUS1, OARD1, OGFRL1, OLIG3, OOEP, OPN5, OPRM1, OR10C1, OR11A1, OR12D2, OR12D3, OR14J1, OR2A4, OR2B2, OR2B3, OR2B6, OR2H1, OR2H2, OR2J2, OR2J3, OR2W1, OR5V1, ORC3, OSTM1, PACRG, PACSIN1, PAK1IP1, PAQR8, PBOV1, PBX2, PCMT1, PDCD2, PDE10A, PDE7B, PDSS2, PERP, PEX3, PEX39, PEX6, PEX7, PFDN6, PGBD1, PGC, PGK2, PGM3, PHACTR1, PHACTR2, PHF1, PHF10, PHF3, PHIP, PI16, PIM1, PKHD1, PKIB, PLA2G7, PLAGL1, PLEKHG1, PLG, PLN, PM20D2, PNISR, PNLDC1, PNPLA1, PNRC1, POLH, POLR1C, POLR1H, POM121L2, POPDC1, POPDC3, POU3F2, POU5F1, PPARD, PPIL1, PPIL4, PPIL6, PPP1R10, PPP1R11, PPP1R14C, PPP1R18, PPP1R3G, PPP2R5D, PPT2, PRDM1, PRDM13, PREP, PRICKLE4, PRIM2, PRKN, PRL, PRP4K, PRPH2, PRR18, PRR3, PRRC2A, PRRT1, PRSS16, PRSS35, PSMB1, PSMB8, PSMB9, PSMG4, PSORS1C1, PSORS1C2, PTCHD4, PTCRA, PTK7, PTP4A1, PTPRK, PXDC1, PXT1, QKI, QRSL1, RAB23, RAB32, RAET1E, RAET1G, RAET1L, RANBP9, RARS2, RBM24, RCAN2, REPS1, REV3L, RFPL4B, RFX6, RGL2, RGS17, RHAG, RIMS1, RING1, RIOK1, RIPK1, RIPOR2, RIPPLY2, RMND1, RNASET2, RNF144B, RNF146, RNF182, RNF217, RNF39, RNF5, RNF8, RNGTT, ROS1, RPF2, RPL10A, RPL7L1, RPP21, RPP40, RPS10, RPS10-NUDT3, RPS12, RPS18, RPS6KA2, RRAGD, RREB1, RRP36, RSPH3, RSPH4A, RSPH9, RSPO3, RTN4IP1, RUNX2, RWDD1, RWDD2A, RXRB, SACK1B, SAMD3, SAMD5, SAPCD1, SASH1, SAYSD1, SCAF8, SCAND3, SCGN, SCML4, SCUBE3, SDHAF4, SEC63, SENP6, SERAC1, SERINC1, SERPINB1, SERPINB6, SERPINB9, SESN1, SF3B5, SFT2D1, SFTA2, SGK1, SH3BGRL2, SHPRH, SIM1, SIRT5, SKIC2, SLC16A10, SLC17A1, SLC17A2, SLC17A3, SLC17A4, SLC17A5, SLC18B1, SLC22A1, SLC22A16, SLC22A2, SLC22A23, SLC22A3, SLC22A7, SLC25A27, SLC26A8, SLC29A1, SLC2A12, SLC35A1, SLC35B2, SLC35B3, SLC35D3, SLC35F1, SLC39A7, SLC44A4, SLC60A2, SMAP1, SMIM13, SMIM29, SMIM8, SMOC2, SMPD2, SMPDL3A, SNAP91, SNRNP48, SNRPC, SNX14, SNX3, SNX9, SOBP, SOD2, SOX4, SPACA1, SPATS1, SPDEF, SRF, SRPK1, SRSF12, SRSF3, SSR1, STK38, STX11, STX7, STXBP5, SUMO4, SUPT3H, SYCP2L, SYNCRIP, SYNE1, SYNGAP1, SYNJ2, SYTL3, TAAR1, TAAR2, TAAR5, TAAR6, TAAR8, TAAR9, TAB2, TAF11, TAF8, TAGAP, TAP1, TAP2, TAPBP, TBC1D22B, TBC1D32, TBC1D7, TBCC, TBP, TBPL1, TBX18, TBXT, TCF19, TCF21, TCP1, TCP11, TDP2, TDRD6, TEAD3, TENT5A, TFAP2A, TFAP2B, TFAP2D, TFB1M, TFEB, THBS2, THEMIS, TIAM2, TINAG, TJAP1, TMEM14A, TMEM14B, TMEM14C, TMEM151B, TMEM170B, TMEM181, TMEM200A, TMEM217, TMEM242, TMEM244, TMEM63B, TNF, TNFAIP3, TNFRSF21, TNXB, TOMM6, TPBG, TPD52L1, TPMT, TRAF3IP2, TRAM2, TRAPPC3L, TRDN, TREM1, TREM2, TREML1, TREML2, TREML4, TRERF1, TRIM10, TRIM15, TRIM26, TRIM27, TRIM31, TRIM38, TRIM39, TRIM39-RPP21, TRIM40, TRMT11, TSBP1, TSPO2, TSPYL1, TSPYL4, TTBK1, TTK, TTLL2, TUBB, TUBB2A, TUBB2B, TUBE1, TULP1, TULP4, TXLNB, TXNDC5, UBD, UBE2J1, UBE3D, UBR2, UFL1, ULBP1, ULBP2, ULBP3, UNC5CL, UNC93A, UQCC2, USP45, USP49, UST, UTRN, VARS1, VARS2, VEGFA, VGLL2, VIP, VNN1, VNN2, VPS52, VTA1, VWA7, WASF1, WDR27, WDR46, WHR1, WRNIP1, WTAP, XPO5, YIPF3, ZBTB12, ZBTB2, ZBTB22, ZBTB24, ZBTB9, ZC2HC1B, ZC3H12D, ZDHHC14, ZFAND3, ZFP57, ZKSCAN3, ZKSCAN4, ZKSCAN8, ZNF165, ZNF184, ZNF292, ZNF311, ZNF318, ZNF322, ZNF391, ZNF451, ZNF76, ZSCAN12, ZSCAN16, ZSCAN23, ZSCAN26, ZSCAN31, ZSCAN9, ZUP1
